Paper: PMC7021791 (part 3 of 5)
Source: Rummagene, which extracts columns of genes from supplementary tables. Genes are given as human symbols even where the study used another organism, and not in the table's order.

Column: 41467_2020_14639_MOESM2_ESM.xlsx-Table_S12-Supplementary_Table_12_Genes_whose_expression_is_significantly_associated_with_response_to_CPI_therapy
Caption: 472 melanoma patients for whom RNA-seq data and patient outcome were available (Supplementary Table **1**)  Supplementary Tables
Genes (1124): TTC24, C19orf53, CD27, BATF, IL12A, FCRL3, ASGR2, TMEM210, DUSP2, DGKH, CUX2, CLIC3, IL18RAP, SYTL1, RSPH6A, NAT16, NYAP2, CCDC7, SPTSSB, UQCC5, VPS18, CHRNA7, MYO7B, MYL12A, CNR2, ARSH, SCX, AP1G2, BUB3, ICAM3, F12, GHITM, TTC9B, TRAF3IP3, KSR2, LTF, NINJ1, ITK, TBC1D22A, RTL10, PDCD1LG2, SLA, PPFIA1, HIRA, PDSS1, DDX21, HOPX, TEX264, STAP1, ASIC3, PHOSPHO1, LY9, ZFP36, ZBED3, CD300A, CUTC, CCNY, MED15, KMO, CEACAM3, TFEC, RRAGA, KIFBP, DPCD, CRYBG2, ADCY2, TBX21, ZFYVE19, CPEB1, EXOC3L4, BCKDK, RNF222, PPIP5K1, ELAC1, ZFYVE27, FGD3, FAM187B, TRIM13, AKAP1, CCL3L1, RHEX, RNF34, FBXO15, NUGGC, MTHFD2, TUBB4A, CP, IL21R, CA14, SASH3, FCMR, RAD51AP2, BCL2L13, LCK, BTLA, MPG, ALKAL2, TPO, SLITRK2, PTCRA, PAQR4, GLUD1, SOWAHD, GK, KRT7, CD53, ZNF366, CTSG, INCENP, TMEM72, NTAN1, NABP1, WASHC2C, SLFN12L, PTCH1, MBD6, PGAM1, MEFV, TIAL1, GSTO1, DGCR8, TMEM115, IL32, WASHC2A, SCD, SLC1A5, KIF19, CD79A, RABL6, SLC4A8, RAB8A, ATP6V1G1, CTLA4, ZHX2, ARPC5L, RBFA, RNF144B, MYORG, BABAM1, MLLT10, RAB19, ZNF236, GPR174, DEPDC5, KCNE5, CDC25B, STOML3, MGST3, MOCOS, IER3IP1, MAMLD1, FAM53C, PITRM1, DYRK2, ESYT1, F2RL3, SGPP2, IL24, TOX2, MRPL44, GFOD1, HIC2, RIMBP3B, SCIMP, CSTF2T, ZBP1, UBASH3A, CKMT1A, PIM2, IFITM5, CACNB3, CD226, BORCS7, RIMBP3, ZCCHC2, HBM, LRRC26, CYTH1, MLST8, LAX1, ZNF575, BRPF1, RETSAT, WDR37, GLTP, PBX4, RASAL3, KRT36, CD6, MATK, BANK1, CCL5, CCL4L2, MED11, PTPRCAP, CCL4, PLEKHN1, NALCN, LPAR2, LILRB1, UBE2D1, ACAP1, ATP6V1C2, OTOF, ADA2, AMPH, UCP2, NCOR2, PKP2, JCHAIN, HSD3B7, ELAPOR1, JSRP1, EPG5, ARRB2, ZNF831, MUC1, TSTD1, SMAD4, SPATA4, DNAAF3, TATDN2, PRKCQ, PNOC, SOCS2, CELF2, DENND1C, SHMT2, ZBTB3, RAB37, LHFPL7, ATP1B3, TLR10, ACTL8, ANKRD16, KIR2DS4, ATP2A3, PSMB9, MCMBP, EOMES, DDA1, LPXN, ADGRG5, CBFA2T3, MDGA1, HCST, ITM2A, PFKM, MYL12B, C9orf40, TMEM108, GRIN2D, KLRF1, KCNA3, KLF11, TYMP, FRAT1, PIK3CD, TACSTD2, RAD51, BCL7A, DUSP16, MBD1, SUSD5, DAPP1, C10orf67, SUV39H2, RSU1, WDR11, KDSR, IHO1, NBEAL2, ABRAXAS2, NANS, GATC, SYNGR3, GBP1, H4C16, SMNDC1, TOMM5, SLC35F3, HORMAD1, FBXL16, IRX2, HLF, DNASE1L3, SCARB1, ABCD2, ZNF683, SLC34A1, PER1, PRDX3, GDI2, CD3G, HS3ST3B1, XCR1, THEMIS, SMAD6, EIF5A2, FBXL14, SHISAL2A, ITGAL, GTPBP1, PLEK, SPOCK2, ALKAL1, IRAG2, SNX20, SHD, SPTSSA, ITGAX, CD84, H1-1, GRHPR, CRTAM, ZNF114, NCOA4, SETDB2, SNAPC2, AIP, BAHD1, SPIB, TIMD4, MMS19, TRIOBP, PSENEN, RUSC1, LAP3, SNRNP35, SUV39H1, GBP5, ANKRD54, SLC25A25, SDC1, PITPNM1, POU2AF1, GPR25, AIFM3, RPH3A, DEFB134, INO80E, AGAP6, CCL3L3, IL16, LCOR, TIMM23, IFNG, PPP1R26, MYL5, KIN, SWSAP1, MYL11, CRKL, SPN, VPS4B, HSH2D, TXNL1, ADIRF, GBF1, S100A11, ITPR3, TC2N, CD7, SH3BP1, TENT5D, CHIT1, CCND2, LTB, TWF2, PCED1B, IFNL1, INPP4B, ATP1A3, RPL17, LAIR2, AGAP9, PSMA6, MRPS30, PIK3IP1, RHBDL1, HSPA14, CCDC17, ERLIN1, CKMT1B, VDAC2, GNGT2, ZDHHC16, SEC24C, CTC1, SLC2A6, CHMP1B, MTHFD1L, TECR, TPGS2, KRTAP9-1, AKAP14, CXCL13, PDCD1, PRR13, DENND6B, CD5, ARID5A, GALNT15, OSTF1, PLP2, TUBA3D, ENAM, OCA2, MRPS2, USP6NL, AKR1C8, CLIP1, CCDC71, LGALS9B, PPDPF, ZNF770, RUNX3, RNF4, TNFRSF11B, DNAH8, HTR3A, PRKCD, TP73, RADX, GADD45G, MAX, TNIP3, CIART, CD1A, SOX7, NLRC5, ABL2, KCNJ5, ASPHD2, IL15RA, CLEC2D, SYT15, WNT10B, TRAT1, B2M, VTI1A, DNAJB12, ARRDC5, OR6S1, MICB, CCL16, TAF4B, THEMIS2, PRKCG, LIPA, IDO1, C11orf24, SYCE3, ZMYND10, INO80C, CCNDBP1, ERP29, TBC1D10C, H2BC26, MAP2K3, TRABD2A, SRF, CIC, MTCL1, PLCH2, PIERCE1, ZNF628, IL17RA, CAMK1D, FHIP2A, PLA2G7, ETS1, C3orf62, MROH6, TUBB6, FCRL1, S1PR4, INSL3, CARHSP1, PRRT2, GATAD2A, TMEM184A, MRPS16, OTUD1, IL2RB, C19orf38, APEX2, LY86, KIAA1549L, XPNPEP1, CARD11, NATD1, LYZ, CD3D, SYNGR2, SECTM1, APOL6, WAC, DPP6, SLCO4A1, GMIP, CD83, CXCR6, ENO2, SLC15A4, TRABD, CRTC2, CWF19L1, MINPP1, MICA, TRAK1, RPL29, HS3ST3A1, NAAA, CCR5, CHMP4B, MST1, PRUNE2, SMAD2, AQP12A, GMPS, ANXA11, MYL6, LPCAT4, NLRC3, SLAMF6, UGT2B17, CAMSAP3, FASLG, UCP3, PLEKHG7, COLGALT1, NUDT6, CD19, SORD, ICOS, GZMH, RILPL2, URM1, FYCO1, OCEL1, DUSP9, NAA60, GALNT17, CCDC6, MAGIX, LRRC36, MEIOB, TICAM1, LPAR3, IL12RB1, P2RY6, BCL11B, KLF13, RHOH, NRBF2, LRRC18, SLC12A3, LILRA4, PARP8, EMP3, ZAP70, COLEC10, ATP6V1E1, SLC49A4, GCNT4, CEACAM21, P2RY10, SHISA8, CD3E, FCRL5, CCL19, WDR25, IL6R, STAM, ADCY9, LSR, PAM16, CHAMP1, LLPH, CD69, NCF1, ANKRD18A, CD28, CRYM, HERPUD1, HPS1, FHOD3, TRPM1, ZNF410, PKN3, TSSK4, TMEM219, FCRL2, LRRC27, DGKE, SFMBT2, SYTL3, SYNE3, SRRT, GATA3, PA2G4, GZMA, TRIM32, CHCHD1, KCNH4, DHTKD1, C1orf146, C14orf119, FAM124A, P2RX5, SHOC2, HIGD2A, CD2, TNFRSF14, HIF1AN, WDR31, DIPK1C, PCBD1, HNRNPF, PIK3C3, PXK, DPT, NOXA1, FGD2, LRR1, PCK2, IL12RB2, PSME1, SRCAP, KLHDC7B, HYAL1, TSPO, CXXC1, MRPL23, TSHZ1, TINCR, HSPB8, ARHGEF9, TRPV1, PPP1R16B, TPRN, HS3ST2, PGAM4, TNFRSF13B, LCN10, LZTS2, CDV3, SLA2, BASP1, MYO1G, ABI1, IL18BP, RPS6KA1, RPL39L, FSHB, NLRP6, MS4A1, DPP3, IFNLR1, WNT10A, PSMB8, LRP10, PTGER2, STK32C, KCP, ZBED4, KCNH3, FXYD5, CLEC17A, RAB33A, ITGAE, CUEDC2, RAB3A, ZC3H12A, SGPL1, TRIM48, CORO1A, LMTK3, HACD1, FMO2, CPNE7, DBNDD2, BTG1, ATXN7, FOXA1, ZBED2, POLR1D, KLHL6, IL21, NKG7, CERS3, CCDC106, CCK, RNF31, ATOSB, ZWINT, ETHE1, HPS6, ME2, MRPL41, RABGGTA, DNAJC1, HPCAL1, BTNL3, PRR14, CCDC88B, DIP2C, GP5, DHRS12, AMDHD1, ATP5F1C, BEND4, PYHIN1, FPR1, IRX6, LGALS2, BLK, TAF3, OGFR, PRPF18, PARP15, KLF6, DNAH11, OR5K4, KCNMA1, PMAIP1, TTC22, BIN2, KCNAB2, RASSF1, ADM2, GZMK, BIK, UBE2L3, IKZF1, OIT3, LRFN3, EVA1C, H3C3, CPQ, ITIH1, GSTM4, LAG3, MRPL58, SSBP4, FAM153A, NLGN4Y, WARS1, STAT2, TMEM62, CA11, SIRPG, ZNF296, PROSER3, LPIN3, LRRC63, FUT7, GFAP, USP26, H2AC8, H2AJ, CTDP1, ECHS1, HLA-DQB2, NABP2, CCR7, ASB13, GNLY, LCN12, LDHD, BICDL1, PRKCB, KNDC1, BCL2, PTER, THOC6, ARK2N, ADO, JAKMIP1, WAS, NECTIN3, SCAND3, PFKP, SCML1, RAB27B, FLT3LG, SIGIRR, IL9R, C16orf54, TANGO2, MOGAT2, CCR2, GRIN1, E2F2, TIGIT, S100A10, ANAPC16, SH2D2A, HLA-DOA, GGA1, CST7, CALHM5, RMC1, OPTN, RNF151, AANAT, TVP23A, KBTBD8, HAUS4, SCO2, SLC43A3, SMDT1, IL27, SLC1A4, CMC1, ST8SIA6, BBIP1, ASCC1, NR4A3, CLEC16A, PTPDC1, SIGLEC8, TCERG1L, TNF, CDKN2D, CASP7, DLL1, DNTT, PLA2G2D, NTNG2, SLC24A4, ZNF101, C1QC, PDZD7, MRAS, HK1, TTC16, CHAC1, PABPC4, FOXH1, CLPP, SAMD3, SLC25A28, ZNF511, PEAK3, CCNB3, RPUSD2, ABHD6, MTPAP, FAM221B, ITGAD, CXCR3, PARG, HLA-DQA1, STAT6, SS18L2, IGLL5, TNFAIP1, ABHD5, AICDA, ADARB2, SAMD5, SKA1, C12orf42, TRAF5, ATG101, ERC1, WDFY4, RAB27A, SIDT1, TAP1, CD8B, PTGDR, PDCD11, PCBP1, NOLC1, INO80, GPR68, ORAI3, LARGE2, MAPKAPK3, SUPV3L1, CHRFAM7A, PARP3, MCRIP2, FGFR2, PRF1, MXI1, SIT1, TBL1Y, TAGAP, CXCL9, SLC9A2, PIGR, IMPA2, ZNF654, POU1F1, MEX3C, GTPBP4, KRT27, CYTIP, PPA1, RIN3, AGAP4, TRAF2, SHF, OR10G2, LY6H, PI4KA, TESPA1, CCL18, GALNTL6, PDLIM2, PER3, SMPD3, PPRC1, FAIM, FSD1, BTNL8, TRAPPC10, PPP2R2D, PTGDS, RTN4R, CR2, F2, PTPRC, MTG1, ARF6, TRPV2, PLD3, PHACTR3, CCL4L1, PIP4K2A, MTMR14, MASTL, PPM1L, USP43, SP1, FAM149B1, GSTA5, CD5L, LLGL2, RNPEPL1, CATSPERB, GEMIN7, IL2RG, SFXN3, CARD19, ZBTB47, CKS2, PTGER4, AIMP2, MUC16, ENO3, UGT2B15, NFKB2, PPIF, FETUB, TMEM238, RNF223, MKNK2, MVP, COX14, THAP7, CDKN1B, RASGEF1A, TLR8, IRF1, SERF2, BRS3, PGPEP1L, BEST1, KCNIP3, RAB36, ZMYND15, NSG1, STXBP2, IL26, CARMIL2, CD52, MAST3, PDE12, FADD, FBH1, NCS1, CDC123, ADCYAP1, SHANK2, CCR4, RPL22L1, MSX2, ANKRD24, IGFLR1, STK17B, FOXB1, ZNF396, DTHD1, DAPK1, MYC, TRIM41, PHGR1, GRK6, COX15, P2RY8, MAPKAPK2, RNF17, ORAI1, DPP7, GMPR2, SMCR8, PAX5, OXA1L, GZMB, NHLRC2, ATXN2L, TGIF1, MLXIP, RORB, TJP3, PACSIN1, GTSF1L, LRRC8E, LRRC56, KLRG1, SAMD12, PAX1, LARP4B, PATL2, SFI1, CD72, MEI1, ADNP2, MTFP1, YJU2, CRACD, TUBA4B, SNX30, RAG1, SLC5A5, PAG1, GNG4, DIPK2A, KLF16, HSD11B1, COL26A1, ALDH3B1, KLRD1, ABCD1, TULP3, PLEKHB2, CTSZ, FBXO33, SPDYC, DAZAP2, KIR2DL1, MYO9B, SF3A1, TDRD1, CD68, ZNF589, GIPR, CIMAP1B, ZC3H12D, DCLRE1C, CD247, LGALS1, IDO2, CBLN3, KCTD21, IL22RA2, SLC46A2, PSMD9, ADAMDEC1, CDH3, DUSP14, RGS7BP, LTA, BLOC1S2, SP140, HSBP1L1, EPB42, PTPN6, TTC9, CARMIL1, BMS1, SDS, DHRS9, CD96, CCDC51, RGS14, GOLGA7B, PRELID1, SH2D1A, SLAMF7, GPR171, OXNAD1, IGL, KIT, PTRHD1, AKNA, DNAAF11, SEC22C, STARD9, TIMM23B, ACOXL, IL23A, TNFSF8, MGAT4B, PLCXD2, ACBD5, GANC, MRPL52, RASSF6, ABCA2, KLC2, HID1, AMDHD2, IKZF3, MED21, FCRLA, SMARCD3, ITIH2, TMEM71

Column: 41467_2020_14639_MOESM2_ESM.xlsx-Table_S14-Supplementary_Table_14_Mutation_list_of_12T_cells
Caption: 472 melanoma patients for whom RNA-seq data and patient outcome were available (Supplementary Table **1**)  Supplementary Tables
Genes (2252): UAP1, NR1D2, FYB2, DYNC2LI1, NHLH1, ZNF366, PDZRN4, AMER3, ZNF621, DIPK2B, GP2, DAGLA, NPNT, OR51L1, NALCN, HTR4, TNFAIP3, RGS9, THEMIS, RBFOX1, PCDHGA2, CD300E, CDC5L, ERCC5, OR10G4, ENO4, BLNK, KCNJ15, ADCY7, ADAMTS15, PPP6R1, TTC7A, KSR1, LIN7A, MTMR14, NSD2, LRRIQ4, LIMS1, FLNC, DLGAP3, ADH4, APOB, ANKK1, ZNF292, C2orf15, ZNF285, DDX23, AGBL4, ZNF592, JADE3, METTL3, ACOT8, IMPG1, DUOX2, NPAS3, TICRR, PTK6, CACNA1D, ZNF318, TAS2R16, CLDN10, ZBED3, COL4A6, TACR1, G6PC1, SLC35F6, KERA, LCE1A, DZIP1L, EXOSC9, CDCP1, PPM1L, OR5M9, CATSPERG, SVEP1, SLC8A3, ZCCHC14, OR10A5, ZNF799, PRCP, COL1A1, CDHR1, STEAP4, ZMAT4, CHST8, RBM20, MYT1, STPG2, UBE3D, USP17L2, NPSR1, KIF18B, TPCN1, MS4A6A, NCAPG, NREP, EBF1, FAM194C, BRPF3, TMEM38B, MOSMO, PKD1L2, FAM117B, SEC16A, POTEF, RCOR2, DSC1, PLA2G2C, GPN2, RERE, MYO5B, CYP11B1, KLK7, CHST1, CHD6, GAREM2, TRAPPC9, RAPGEF6, ZNF667, GJC1, MGP, UNC79, NAMPT, DLG2, PER1, DYSF, LMF2, C12orf42, GALNT17, DCP1A, TCAF2, HDLBP, SPINK5, AGFG1, NTRK3, ODF2L, LRP6, CEACAM7, ARAP2, STAB2, KBTBD6, ZNF215, PMEPA1, FAM161B, C1orf116, KIAA1614, PRR23A, TRIM69, STC1, SLC25A35, OR1D4, BCL2L14, UBN2, ODAD2, GCLM, ANKRD18A, COMMD1, DNAH5, UGT1A9, TRIM9, VSTM5, LLGL1, MAPKAPK3, ADGRF3, LCT, SACK1A, ARFRP1, DHX38, SCN7A, SH3TC1, TMEM59L, SLC17A5, ANPEP, UTP11, PCBP4, TRIM55, ALOX15, KLHL28, SLC44A4, EFCAB3, REST, CUEDC1, RBM4B, ATL1, UTS2B, OR52N2, EPCAM, DPP8, FCRL4, SPTLC3, ATP12A, PENK, PTDSS1, MAS1L, EPB41L1, COG5, OR8K5, ARHGEF12, RPN2, CFAP418, ABHD14A-ACY1, ITPRIPL2, SERPINA4, USP15, OR4M2, GCH1, IFNA4, ATP1A2, MAP4, GPM6A, SVOP, ADGRF4, KHDC3L, GLB1L2, RHBG, ZNF571, CDO1, LNX1, ABI3, LRRC55, ZNF268, MPV17, CATSPERB, MAP3K13, CHGB, FREM2, PSG9, MME, FUZ, UBE4B, KPNA5, RIF1, UMODL1, PLAGL1, P2RY12, LSP1, STAT4, CORO7, DBNL, TMEFF2, MEGF11, NCAPD3, IDO2, PPP4R4, JRKL, ITM2C, ASS1, FAM3D, UTP15, RASEF, LRRN3, CASZ1, PABPC4L, DNAL1, PTGER3, TNFSF4, FMO2, LRRC4B, EPN2, MYH7, RPP14, MPPED2, MIDEAS, ITLN1, TIMM23B, OR4C3, PELI1, CDHR3, SHANK2, OR2T27, FGD5, SH3BP4, PDGFB, TRPV4, TNFRSF10D, MKLN1, TLR5, PLVAP, HLA-DRA, BRPF1, IL2, ERLIN2, MRPS22, PAGE5, CX3CR1, PHEX, SPIN1, SH3PXD2A, AGMAT, OR5H15, NR3C2, RRM2B, TDRD9, OLFM1, RETNLB, MARCO, FBN3, PAFAH1B1, OR8B4, SLC7A9, PANX1, MAGI2, TNS4, SLC35D1, MYSM1, SLC13A4, ELOVL7, GSDMA, RAPGEF5, NEO1, SEC16B, TMEM63C, DNHD1, SYT1, POPDC1, GRIK3, TRPV3, DOK4, FOXH1, LUZP2, LIG3, BLTP1, ZBTB20, UGT3A1, GATD1, FGR, A4GALT, KPTN, HEPHL1, ENTPD4, BAAT, CCS, TCP11, RREB1, PPP6R2, FTSJ3, MAGEC1, PDE4C, SCN3A, CEPT1, TMEM132B, TMEM68, SLC25A22, OPRK1, GRIN2A, TAFA2, OR4C15, RALGPS2, ZDHHC18, MSRB3, MYPN, F8, PGLYRP4, XDH, SERBP1, TRIM10, RPS10, MS4A7, PPP2R3B, SLC28A1, ARL6IP6, CRHR2, ADGRD1, HCAR1, DIS3, SH3GL3, CASS4, G6PC3, ADCYAP1R1, MUC22, FRMPD1, CDKN1A, OR4S2, NT5C1B, UGT1A4, TCF4, IGFN1, OPCML, CIMIP5, SLC15A2, TMEM182, SIRAL2, KIRREL1, KCNU1, ALOXE3, MRPS34, GPR156, LMOD1, CRTC1, PLG, PPP1R3B, CHMP1A, TGFA, CACNB2, ZNF214, DOCK9, ATP6V1D, IL18R1, PSKH1, CCSAP, KRTAP5-5, MMP27, MTMR8, CDX4, LIN52, KIF5A, LAMB3, AADAC, H1-7, MARCHF3, ZNF208, MAP3K7CL, HS3ST1, CASR, MFSD12, DZIP3, SNTB1, C10orf90, TMEM128, LILRB4, OTOG, TPD52L2, POU4F1, SPRR2D, CCDC25, CYP21A2, CMTM6, CFAP58, MLLT6, RABL2A, WNT9A, OR1E1, ACSM6, RASGEF1C, GMEB2, DZANK1, MPST, SDK2, MC2R, HERC2, ARHGEF5, BRWD1, STAT6, OASL, NCKAP5, MAGEC2, LRP1B, CD1E, SLC22A2, IZUMO1R, GRIA3, MMP28, CBLN4, DHX37, CHTOP, SPACA7, RASSF8, PEG10, ADGRG7, CCT8, CWH43, TPCN2, ABCC3, NAA30, PCDHB7, FBXO22, PRKCZ, GNPTAB, LRRC4C, CLRN1, GZF1, DNAAF6, CATSPERT, ABCD2, SCN1A, MUC6, GAD2, RANBP10, ALPL, PRKAA2, CNTN2, PIP4P2, GRK6, NTN4, CARD9, COL5A2, NDUFV1, SAMD4A, ADAM33, FBN2, ZDBF2, HTR2A, LILRB1, SPAG16, FYB1, VXN, BBX, RIMS2, SPHKAP, SPTA1, QSER1, GALNT5, MS4A10, KRT13, KRT4, ATP13A5, PDZD8, CEP68, FTO, DISP3, ASTN2, KLHL6, CORO2A, ZNF233, MMP16, NFXL1, SH3BGRL2, P2RX1, LAMA3, SLC6A1, GOLGA8A, DPY19L2, CELF3, ZNF100, COPZ1, STON1-GTF2A1L, UGT2B10, SEZ6L, NUDT16, KRTAP12-1, IL17RD, SHROOM3, ZNF880, CCDC93, MASP1, DUSP5, CRB1, NSL1, OR10Z1, B4GALNT3, FAT3, OR51I2, CTNNA2, GFI1, PYGL, IGF1, NKX6-3, RYR2, PCDHGA3, HECW2, NAV2, ZW10, SNRPA, PWWP3B, CHSY1, BAZ1B, CAPN14, NR3C1, GFRA2, GLP2R, DPYSL5, MISO1, EIF3B, CYP2B6, RGS22, CEP72, KNTC1, NTRK2, PCSK2, CNTNAP5, CLN3, SPATC1L, CCNB3, TPTE, UNC13A, RIMBP2, SETD1A, CES5A, ITGA9, CYP19A1, LY9, UQCC1, RBM25, EBF2, CEP350, HLA-DPA1, SERPINB7, MOAP1, ADCY8, MMP11, CRP, TP53I11, SPACA1, LCOR, ZNF831, HOXB5, GPRC5B, KCNV1, DIO2, LRRC3B, GPT2, ZNF263, CNTN6, HINFP, FAM47C, RPA2, TNPO1, PDE6B, ONECUT3, ATP6V0D2, OBSCN, OTX2, ZC3H18, INHBA, CLEC5A, PRRG2, ATR, CUZD1, SCP2D1, CFAP96, DNAH1, MED13L, ZNF391, ZDHHC15, OR5I1, RNF152, DPP10, NRXN3, C3, GNAQ, ZSCAN5B, GALNT14, GABRA6, RORC, OR7E24, MAOB, SLC5A12, COL5A3, PRSS16, ETV6, OR1L1, IFT43, DNAH9, MS4A4E, IAPP, SHOX, OR6C70, GRB7, POLE, SNX14, C1QTNF8, ZC3H11D, WFIKKN2, FAR1, SLC17A3, STRN, AQP4, GPR15LG, MYH8, SMARCA4, FYTTD1, YPEL4, NTNG1, SOX11, PTPN23, OR4Q3, BMP3, DENND2A, FAHD2A, HOMER2, TENM4, ITIH1, CYP4F12, PLXDC1, GZMA, KCTD21, UTP23, TRIP4, MRPL27, USH2A, C2CD2, AMER1, PDGFD, CCHCR1, CCNC, RNF157, LGALS14, KCNH2, UBE2O, DVL2, CACNA1B, SHOC2, FGF5, KCNQ4, DDX6, ZIK1, LGMN, HBS1L, ZGPAT, HTN1, MYO1A, DCAF4L1, LAMA1, QSOX1, CDH5, PDE4DIP, PREX2, ZNF572, CSMD2, PCDHGA8, OR51G2, PTPN3, ICOSLG, FLG2, SEPTIN14, ICE2, TMEM44, UNC13C, MED6, ZNF561, CBX6, FBXO21, OPA3, SLC38A4, ARPP21, SAMM50, KCNJ9, TAS2R41, MPP7, KLHL32, VOPP1, MAPK4, ANKS1B, KRT74, RDH13, CTSK, MAB21L2, CENPF, SERPINB3, CCL16, GALNT13, OR9A4, INSR, RNF144A, TMEM132D, EPYC, HDIP1, PARP4, TTLL2, NOX5, GPRIN2, DOLPP1, OR51E1, KRT8, ADAM10, TAMALIN, ADAMTS10, FPR3, ZNF654, CELF5, ATP5MJ, MCFD2, OR51A4, PHACTR2, GABRA2, CERKL, CBX8, ARSF, SLC39A14, FAM47A, CDH8, UGT2B4, SCARA3, TUT4, FAM9C, VIL1, FRAS1, PPP1R1B, THSD7B, NMRK2, TACC2, BNIP5, TM4SF18, KAT6A, A2ML1, VPS13A, CPNE2, PRB3, TRPC6, WNK3, PLAAT5, NVL, SLC22A15, MOCS3, VPS11, ZNF229, SLFNL1, CORO1C, VWF, PLPBP, GRN, FILIP1, MOBP, PCSK5, KIF21B, ANGPT4, TTC32, ATXN1, G3BP1, GABPB1, PPP1R14C, LARP6, OR11L1, GLS, CNGA4, CFTR, SYCP1, LGR6, ISG20, SLC41A2, GSPT1, KIAA0319, TSLIG3C, KLHL25, OSR1, IFITM10, SLC2A3, COL28A1, UBXN4, ARNT, MBOAT1, BTBD3, HYAL4, PRR21, LDLR, IQCH, CLCN7, SLC34A2, OR5D16, MYO18B, SIAH3, GRID2, TMEM200A, PCDHA7, MAT1A, EML3, ADA2, RHBDL2, PID1, TPM1, PLXNB2, SLFN12, HMGA2, ACTRT1, SYT11, RGS7, EHD3, SLC1A6, RNF6, TRAT1, H2AC8, RAD51AP2, ASNSD1, TNFRSF10B, ZPLD1, SV2B, SCLT1, MECOM, UTP4, ISL1, USP43, NOTCH1, BPIFA3, MUC16, ARHGAP44, LONRF2, OGT, MED27, GDPD4, ANK1, BTC, NUP133, MYO1H, BCL7C, HNRNPUL1, POLR1G, GPR83, TMEM151B, BTNL8, VWA3B, KLF8, PPP1R3A, ERBB4, CACNA1C, TSPAN19, NCAM1, OR2T6, SLAMF6, HSPA14, IKZF2, TMC3, KCNJ1, LRIG1, OR2L13, NOS1, ARAP1, SYNGR3, MYT1L, FRMD4A, PFKFB2, PCDH15, IQGAP1, CHST11, SCN3B, LOXHD1, LRTM1, RBMS3, PITPNB, LRRC31, NAAA, TLL1, TAC1, BARX2, DOCK5, KRTAP26-1, B3GALT1, CCBE1, SLCO6A1, PDE8A, KIF23, LRRFIP1, PLK1, TPH2, INMT, SATB2, LAGE3, APLNR, TBC1D5, SIPA1L3, RSBN1, EGFLAM, NCKAP5L, SMAD3, CALCR, MAST3, MNDA, MAPKAP1, SAMD12, MARCHF2, TYW5, IPO11, LMLN, FAM133A, OR6M1, ZNF652, PNCK, HDX, ADAMTS9, BCLAF3, OR4K17, CLIP3, IL36RN, ZNF99, SCARF1, S100A7A, ELAPOR2, ADAM28, NINJ1, ZNF329, ROBO1, ADM2, PCDHB13, PLXNA4, MAU2, RND2, GLRA2, ZSCAN5A, SLC22A3, TRIM58, OR1J2, HHLA2, PLCE1, CSRNP3, ASGR2, CT45A1, STXBP4, SLC26A9, NLRP11, COMMD4, LIAS, ZC3H7A, PFDN4, DMRTA1, ENPP1, GLP1R, PTGIS, FAM135B, RAP1GAP2, ITGB1BP1, CLCA4, SMARCB1, AADACL3, RGS6, PPP1R16B, TACR3, KRT38, ATP2C2, TBXAS1, AIMP1, TIE1, SLC13A5, LYVE1, CUX2, COX6C, SELENOP, HLA-DOB, MYH6, PAPPA, TBC1D1, STIMATE, NOVA1, RABL6, AKR1C1, HK2, THOC2, BRINP3, CALN1, TNKS, OR4A5, ST8SIA6, ABCG8, VAC14, CACNA1A, GPRC5A, SDCBP2, KIF14, SLAIN2, LTF, NAV3, SAXO2, UBN1, SPATA16, NALF1, ZFR2, CACNA1F, SMC5, ACSS3, GEMIN5, CACNA2D4, CLXN, HBG1, PVALB, TAFA4, ZNF12, EXOC4, P3H2, KRTAP4-4, REEP4, NIPSNAP3B, NRXN1, MTURN, MAGEA10, CTNNA3, ACOXL, GPR52, AP1B1, HORMAD2, EPHA3, FMN1, ABHD12, RAPGEF4, KANSL1, SMARCC1, ZMYND19, PDE3A, NRG1, CCNF, TRPM3, PKLR, CA10, CORO2B, MEFV, CSNK1G1, ZNF28, RTL5, PPP2R5B, SPIC, WNT8A, ERCC4, TIGIT, UROC1, TMEM239, SNX1, KALRN, SLC12A6, CBLL1, CR2, INO80D, SYT12, OR4N2, KCNQ3, OR1C1, ZNF142, NYNRIN, LTBP2, TMCC3, GBA2, SMIM12, FOXO1, CCDC74A, AHNAK, RPS27, OR5P3, CASK, UCHL1, MALSU1, EPHB1, CLIC6, ATP8A1, ATRN, SLC20A2, GALNT16, SEL1L3, SGPP2, SMIM20, GRIN2B, TSPEAR, ZNF765, HDAC5, SCLY, EPC2, ADD2, PDGFC, POU2F3, LRRC18, ZNF705G, PHB2, PDE1A, COL1A2, PRDM16, USP44, GPATCH2L, MTMR3, PDE7A, TLR1, MALRD1, ARHGEF7, CPA3, FBXO32, TMOD3, MN1, PTPRB, DYNC1LI2, PRIMA1, TAS2R7, UQCRB, CBFA2T3, KRTAP5-10, AMBN, GALNT3, NRK, DST, TMPRSS6, ZNF264, IQCJ, NDN, ATP8A2, OR9Q1, PTPRN2, OR13F1, ENPP4, RAB3C, ZNF98, PIWIL2, ANKRD29, AFF2, MORC1, KCND2, KIF5C, TBC1D28, CRTC2, INO80C, DPYD, SLC28A3, MAN1A1, A4GNT, ZNF385D, SLC24A3, ADAMTS6, DNAH2, SEMA6C, AKAP9, TTLL1, MGAM, VEGFA, TBC1D4, HIC2, APOBEC4, GABRB2, GK5, NBEA, OLFML2A, SHANK1, GBA1, DGKI, ABLIM2, SYT4, C10orf67, GSDMC, LMO7, QTMAN, XPO7, MRRF, KCNJ5, CYP4B1, SUCLG2, MYH4, PP2D1, ADGRE3, ZBTB11, PSMF1, UCP1, CACNG6, CDH3, UGT2B28, CLDND1, CNTN5, LYPLA2, LANCL2, OR4C13, TBR1, DPPA2, MXRA5, MAP2, CDH6, NUP210L, ST14, SLC4A10, NUDT18, ANO4, IL2RA, ECHDC1, RALYL, ITGA7, MORC4, C7orf25, OR2D2, C4orf17, TNFRSF10C, GABRA5, PTPRT, MAPK8IP1, KIF26A, GOLIM4, PTCHD4, EDN1, FPR1, RAB23, GBP1, PLA2R1, PPARGC1A, RASGRF1, IL18RAP, MICAL2, PEX16, GRAMD1C, RPSA, KCNJ3, ZNF22, SLC6A5, RTN1, RAD54B, PXDNL, IMPDH1, HMGCR, LMAN2L, SIGLEC1, ECE2, LALBA, PSG7, GDF2, MGAT5, ENOSF1, DSCAML1, TUB, CASP2, GNAI2, SLC35F2, LRWD1, CA2, TAFA1, CHRM2, SORL1, C11orf58, EXPH5, SDR42E1, ASB15, H6PD, LRPPRC, SNRNP200, CSMD1, NSG1, SDR16C5, RUBCNL, CCDC141, PCBP3, PTPN21, SIGLEC5, CRIP3, PRDM5, NOTCH3, CEACAM5, ITGA11, FHIP1B, GATAD2A, PARVB, NCAPH2, IFT172, OR1N2, RYK, HVCN1, SHISA2, GNAO1, NKX2-2, SP140L, OR5T3, LRRC56, CAMK4, WDR81, CD209, METTL17, ENOX1, ABCC6, SNX10, IRF8, PDE2A, OR2M3, ASCC3, SLC13A1, ZNF615, AKAP6, CD1C, SOX6, DHRS7C, RBL1, FABP12, SHISA9, CUX1, AMIGO1, SLC8A2, SLCO1A2, CRYZL1, ZFHX4, SAPCD2, FPGT, BSDC1, CALHM5, LRGUK, BPIFB1, IL1R1, SDK1, OTOGL, PRKCD, OR13G1, ZNF844, HEATR3, LETM2, ZNF467, TRPC4AP, SUMO1, PLAC8, KCNH5, ATG16L2, CACNA1G, CHRM3, DNAH7, COL9A1, OR2T10, CYREN, SLC30A8, EIF3F, DNAJC5B, VIPR1, DNAH11, CFAP92, PNMA5, CFAP54, PEX5L, KLHL4, ITGAM, GABRQ, LGSN, SOCS7, TMEM156, RANBP3L, MCPH1, SLC22A25, CDH22, UGT2A1, OR2M7, DNAH6, TMEM132C, ATP6V1E2, N4BP2, CDIPT, PTCRA, ABCA6, PPDPFL, GALNT6, TRPS1, FCAR, OAS1, SNX27, RNPS1, LHX4, BPTF, TP63, TGFBRAP1, CCDC81, CACNG8, SMPD3, NEDD4, HERC1, TSBP1, OR6C3, ZNF516, TLR4, TC2N, SNX13, OR5H14, VSIR, IRAK3, RRP12, VWC2L, KDM1A, EDAR, WDR17, TAS1R2, SLC12A5, ITCH, PDCD1, SON, VPS16, SCML2, PPM1F, ATF6, ABCA4, SLC26A1, EML1, CSMD3, PHLPP2, EPPIN, HOXD3, PDK4, FLT3, MAEL, SLIT3, UGT2B11, SYNPO2, PCDHGB2, PBLD, NBPF12, C7, UGT2A3, PSG1, GNAT2, TMEM164, SERPINI2, EFCAB14, SLC22A23, ADARB1, ERC2, ATP8B4, DQX1, CXCL9, ZNF490, CDC40, ZFHX2, CLVS1, BACH2, MATCAP1, EML6, EYA1, FBXO3, KRT6C, SHISA3, EFNB2, TCP11L2, PLD4, LYZL6, THEM5, AKR1D1, NCR3, SLIT2, CHRM4, OLFML3, FLNB, ANXA13, SLC47A1, FHOD3, RAD18, ATP2B3, GMFG, NLRP5, NBEAL1, CASKIN1, DUXA, BDKRB2, PRUNE2, NLRP3, CGNL1, LMBR1, AHCTF1, SPATA31H1, MTNAP1, ITGA4, RNF20, XPO5, CYFIP2, THBD, IGSF9B, NCK2, CABS1, SACS, SGK3, DBF4B, NEUROD4, BSN, ZNF804A, TSPAN8, C2orf66, B3GNT3, TBC1D30, EFCAB6, ORC2, ZNF19, GALNT10, LSM11, OR4K14, HOXB13, IRS2, TWIST1, MARCHF6, VIRMA, UNC5D, ATP8B3, TMEM201, OR2M2, RCAN2, TRPV5, IDO1, TRIML1, PCDHB5, ROBO3, OR2B6, GPATCH1, CELF1, GPD1L, CCT3, GART, RAG2, SYNE2, CCDC33, SH2D4B, ZNF69, GHSR, TBC1D22A, LMOD3, RYR1, TTN, GTF2E1, SLC32A1, ERBB2, FLRT1, CD2AP, DCC, OR4C12, KCNMB2, PTF1A, OR2H1, NT5DC3, CABP7, CD1A, SPMIP9, DOCK6, EHMT1, GPR42, STK31, MLIP, LRRN4, INSRR, OR2T12, RSPO4, CCDC150, MYO1F, LSAMP, FER1L6, HTR1E, MEGF10, ST8SIA3, MSR1, TCF20, FAM184B, TOPAZ1, ROS1, SLC52A1, NLRP7, TDRD3, ZNF335, MKI67, PCNX2, CYTH4, ATP5PO, HBP1, FDX2, GIMAP8, ARMC5, IL2RB, BACE1, SLC9A2, EPHB4, NDUFS2, OR10S1, KSR2, ZNF234, UFL1, TECTA, ATP1A4, FZD6, KIF3C, KRT222, RNF183, HOXC13, GIMAP1, BTBD2, RP1, COL3A1, CADM2, SAMD9, MTA2, SPTBN5, RMDN2, LARP1B, GPR35, PPP2R2B, POMGNT2, OR5L1, GABRB3, IRAK4, PLCB4, ABCB4, POTED, FBXO41, PTRH1, SERPINB11, SKIL, EPHA7, DSTN, UCP2, LHX1, S100A7, PDE7B, OTUD7A, SLC6A17, F13A1, GRHL1, PIP5K1C, LILRB3, KLRF1, VIPAS39, RGS19, CREBBP, MAGEB4, HSD3B1, TMPRSS3, KLHL26, FIBCD1, KLF7, RTL6, ENDOV, OR8B12, TRIM5, KCNB2, PADI2, TPO, DLGAP5, MYOCD, MICOS10, CASP8AP2, FAM114A2, IL7, SLITRK3, SCNN1G, HYDIN, OR52E6, ASH1L, NUP107, RSPH10B, CFHR5, TTC22, KIRREL2, VPS41, TMEM108, BCL6B, CDH11, PGLYRP3, TTC23, EPHA6, PCDH1, SCN4B, POU5F2, TAF1L, CHD5, COL4A3, SERPINA3, CEBPA, FAT4, HDC, HOXC11, UBE2I, ZNF716, HRNR, SNRPD3, CACNA2D3, GPRC6A, DKK2, MTO1, LILRA1, NXPH2, SLC41A1, PLIN2, LRP2, TRANK1, CTDSP1, TSHZ3, PRKCB, PAX6, C16orf78, SPTBN1, CEP290, OR5D14, FARSB, NUP210, REG3A, SLC15A5, ENPEP, SEMG2, PDPR, PSD3, KLHL36, MDN1, CASP14, PTPRE, ZNF618, STAP2, UPK2, SCN11A, NISCH, TIFAB, PKP2, NDRG4, MRGPRE, STX11, ZNF804B, COL6A3, CPXCR1, MDH2, CNR1, KIF3B, ZFHX3, STATH, PLXNA1, NEXMIF, MRPS25, DHX30, ESRRG, RBM19, PLOD2, OR51F1, DNAJB9, SEPTIN12, DOCK4, SLC6A11, PCDHB4, FAAP100, WNT9B, CCDC152, CYLC2, PI15, ERG, CYB5R3, MATCAP2, SOS2, CDK12, TRRAP, CYP2C9, STRBP, VARS1, HMGCLL1, AOX1, CD33, MTUS2, SLCO1B1, CHD8, RAI1, ADAMTS20, KIAA1958, CD84, CFH, CREB3L1, C8orf34, HDAC8, PACS1, ZNF385A, SETBP1, BEST3, C4BPB, OR5B17, HEMK2, VRK3, ZNF207, SNURF, OR52N4, CAMKV, ADGRF5, GGT6, MUC17, GNGT1, BCL7B, ETS1, ACSM2B, TSKS, PDE1C, NANOS3, PCDHAC2, SLC5A1, KLHL42, TRPM8, SLITRK1, MYLK3, CARD11, KRTAP5-8, FABP6, RD3, IGSF10, ISM2, ABCB11, TOX2, CGREF1, CYP26B1, VWA5A, FBLN5, TNPO3, CCDC85C, SLC9A4, NDFIP2, PLCH1, GLMN, WRN, KREMEN1, NPHS1, MGAT4A, MED7, PCDHA3, PTPRO, ANGPT1, SLC22A24, RUNDC1, TIMD4, PRR5, TTC19, CPSF6, CCDC73, PCLO, RGL4, DRGX, PCDHB10, FAF2, BPIFB2, SSX2IP, MACROH2A2, TUBGCP5, FGB, NXPE4, SPTB, COL6A6, USP34, PAN2, IGSF21, USP48, OPRL1, TMEM86B, ATRNL1, PLEKHG5, ASRGL1, OR4K1, GREB1, CLASP1, NRG2, SI, ART4, DRC1, CDK8, HABP2, C8orf58, TRHR, LENG8, BAIAP3, SNAP25, ZNF555, OR5P2, TLK1, KY, TRIM14, CTDSPL2, SULT2B1, IL36A, GPR27, DNMBP, PSMA1, ZNF280B, OR8D4, PPIL6, CREB3L2, SERPINB13, RTL10, MKRN1, LSG1, STRIP2, CLCN1, TSSK1B, ABCC4, COL5A1, MYO19, THAP2, EXTL3, LRTM3, RDM1, ZNF670, HECW1, GFRA1, C1orf105, PAX9, WNT10A, DMKN, OR7D2, ABCA8, BET1L, RAG1, AK9, PRKAB2, SIGLEC12, C15orf40, OR5AR1, BMX, FLG, CTTNBP2NL, KDM5B, GIMAP6, NTM, ADAM7, ZNF331, MYH10, SLC35G1, RBM47, CCDC69, TTYH3, KCNAB1, CNTNAP4, DCDC1, INO80E, MYH1, CYP4F3, CRYBB2, MESP1, SEMA6D, TCHP, NOD2, SP4, NMNAT2, BCKDHB, PEG3, KCNA3, TMPRSS13, ANAPC1, ATL2, XIRP2, NLRP13, IFI35, IL18, DPEP2, DGKK, ADAMTS12, ATP6V1A, ANTXR2, WT1, SMNDC1, DNAH10, DDX3X, OR2F1, ITGB5, NOS1AP, HMGN4, MYCBP2, ARHGAP33, PCDHB3, DENND5B, KCNMB4, GCSAML, KRTAP9-9, CRISP2, MYORG, COG2, PRTG, NCOR2, OR3A2, COL27A1, TESPA1, MMP17, ADAMTS18, PRSS55, MEA1, PPL, CHML, DESI1, TBX15, HSPB7, LY6K, WWP2, MUCL3, NEDD9, GRIK2, DPP6, NLRC5, XKR9, RNGTT, PILRA, EXOC8, XCR1, CMAS, IFTAP, PKHD1L1, GIPC3, PHLDB2, ANKRD27, RSPH6A, OR2L3, OR5H6, ZNF623, OR51M1, FSIP1, SIX1, CST9L, NUCB1, WAS, TRIM29, UNC13D, GLI1, CACNA1E, LRG1, PLEKHG3, NHLRC3, FDFT1, TDRKH, ADAM29, PEX26, OR1M1, CLEC12A, PTEN, TRIM3, CCNP, ANKRD30A, GLCE, NANS, FHIP1A, DMAC2L, SYNE1, TMEM250, PCDHB8, DOK6, COL4A5, FLAD1, IPO5, HLA-DRB5, DMXL2, PHTF2, OR51A7, HNRNPLL, SLC16A7, CD86, FCN1, NXF1, KIAA1671, DCLK3, NEB, DDX52, CUL4B, NPTX2, ABCA3, PRRC2B, SCN9A, SLC3A1, SULF2, CPNE6, RPS3A, SLC39A10, IL17RA, COL22A1, KCNA6, PPP1R36, MOV10L1, LAMC3, IFNA17, PCID2, MROH2A, COL12A1, GRIP2, MADD, TIPRL, STX1B, ANK2, MGAT1, RRP7A, OR52J3, F13B, GADD45GIP1, ADAMDEC1, ABCA12, CFAP100, USP6, PLCD3, F5, NR2E1, FCRL6, GABRA3, PARD3B, CCDC88C, RTBDN, CUTA, ZNF471, LILRA4, MAML2, TSLIG3B, CLN6, SYT10, CFAP251, RPL21, DSC3, NLRP2, AIRE, PTCH1, DAB1, CNOT9, EPHA8, SH3YL1, MED15, PRG4, POR, ZNF578, PTBP1, TVP23A, PDXK, NTMT2, CR1, NRIP1, DENND2D, OR1N1, ATCAY, MYO1C, LAMB1, MTFR2, NF2, USP19, PTPRN, FRG2B, OR10G2, IFT74, RSF1, PTCD2, NOL4, LYRM2, DYNAP, TMEM82, THRB, SPICE1, MT-CYB, TAOK2, LRFN5, CCDC136, BFAR, ABCB5, CCNA1, TMEM210, NWD1, SLC5A5, PLB1, LRATD1, VPS36, SRGAP3, ANK3, MED12L, HIVEP2, FNIP2, VCAN, ZNF536, RAP2A, C2CD3, DCAF6, OPALIN, PLCXD3, GNA14, ZC3H7B, BMP7, FBXO17, TARBP1, MCCC1, DNAJC2, CXXC4, CCL22, NIPSNAP1, MGLL, MRPL54, EMB, TRPC4, NNMT, EFHC1, CACNG3, COL21A1, RUBCN, C9orf43, BEND4, PVRIG, ZNF562, WDR91, SPATS1, SEMA4F, ZNF267, LPAR4, GLRB, KIAA0040, MCHR2, CAPS2, EREG, VPS52, ONECUT2, TMEM170B, NEK5, ZBTB49, SPANXD, TTC9, IQCK, SORCS3
